Gene lists read by software from the paper's tables and supplementary files (Rummagene). Names were converted to human gene symbols, whatever the organism studied; row order is not kept.

Genes (17): PRR20D TM4SF20 RHOXF2B MAGEA9B HTR1D PRSS41 ASIC2 TTC31 PRR20B AMER3 PBX2 HOXA13 HOXA9 HOXA11 EPYC PRR20A AMER2
Column: 210_2025_4372_MOESM1_ESM.docx-4-Gene_Symbol

Paper: PMC12678630
